Paper: PMC12700557
Gene lists read by software from the paper's tables and supplementary files (Rummagene). Names were converted to human gene symbols, whatever the organism studied; row order is not kept.

Column: jci-135-191772-s247.pdf-21-Unnamed_0
Genes (11): NUAK2 STING1 CBX4 UBE2O TAOK2 IRF3 CDC7 GNE ARL8A METTL3 CNOT1

Column: jci-135-191772-s249.xlsx-Figure_2B-shSPOP-C4_vs_shScr; jci-135-191772-s249.xlsx-Figure_7D_and_7E-Figure_7D
Genes (89): IL6 CCL2 IFITM2 ISG15 JAK2 HPRT1 BST2 BAG3 VEGFA TICAM1 IRF2 IFIH1 HLA-E IFITM3 IFIT2 CXCL10 IL15 SH2D1A RPLP0 TRAF3 MX2 TIMP1 IRF9 NOS2 GAPDH STING1 STAT3 IFNAR2 CRP TLR9 CD80 HLA-G OAS2 IL10 SHB HLA-B CD70 IRF3 STAT2 PSME2 CAV1 IFNAR1 GBP1 ADAR PRKCZ OAS1 TLR3 IFNA1 JAK1 IRF5 IFIT1 IFNB1 NMI IFIT3 IFNA2 HLA-A IFI16 IFNW1 TLR8 SOCS1 IRF7 MX1 MAL RIGI IFI6 TYK2 MYD88 CD86 IFNA4 IFI30 CDKN1B MNDA TAP1 STAT1 TLR7 ISG20 TNFSF10 CIITA IFITM1 IFI27 B2M ACTB MET IRF1 PML CASP1 EIF2AK2 CCL5 IFNE

Column: jci-135-191772-s249.xlsx-Figure_2C-ΔΔCt
Genes (6): OAS1 CXCL10 IFNB1 IFI44 IFIT1 MX1

Column: jci-135-191772-s249.xlsx-Figure_8B-ΔΔCt
Genes (5): MX1 IFNB1 ISG15 IFIT1 IFI44

Column: jci-135-191772-s249.xlsx-Figure_S4J-ΔΔCt
Genes (6): OAS1 IFIT1 MX1 CXCL10 IFNB1 CCL5
